Paper: PMC9526899
Gene lists read by software from the paper's tables and supplementary files (Rummagene). Names were converted to human gene symbols, whatever the organism studied; row order is not kept.

Column: 40104_2022_761_MOESM1_ESM.docx-0-Gene
Caption: Canada. The RNA purity was assessed using a Nanodrop with 260/280 ratio of above **1**  Additional file 1: Fig. S1. Plasma cortisol concentrations in response to ACTH-challenge of postpartum dairy cows supplemented with n-3 (21 DIM). Fig. S2. Distribution of adipocytes according to adipocyte area of adipose tissue of PP dairy cows supplemented with n-3 fatty acids or control diet. Fig. S3. Peripheral blood mononuclear cells (PBMC) protein abundance of ECS-related proteins during the 1st week PP of dairy cows supplemented with n-3 fatty acids. Fig. S4. Western blot images of Adipose tissue average protein expression of ECS-related, lipid metabolism and inflammatory proteins of PP dairy cows supplemented with n-3 fatty acids. Fig. S5. Western blot images of Liver average protein expression of ECS-related, lipid metabolism and inflammatory proteins of PP dairy cows supplemented with n-3 fatty acids. Table S1. List of primers used to determine gene transcription levels. Table S2. List of immunoblot Ab's used to measure protein abundance. Table S3. Fatty acid (FA) profile in plasma of postpartum dairy cows supplemented with n-3. Table S4. White blood cells (WBC) average gene transcription levels (relative quantities; RQ) of ECS-related genes during the 1st week PP of dairy cows supplemented with n-3 fatty acids. Table S5. Adipose tissue relative protein abundance of ECS-related, lipid metabolism and inflammatory proteins of PP dairy cows supplemented with n-3 fatty acids. Table S6. Liver tissue relative protein abundance of ECS-related, lipid metabolism and inflammatory proteins of PP dairy cows supplemented with n-3 fatty acids
Genes (29): ACOX1, ACTB, CD14, CNR1, CNR2, CPT2, DAGLA, FAAH, FABP4, FASN, GAPDH, HP, HPRT1, IL10, IL1B, IL6, LIPE, MGLL, MLXIPL, NAPEPLD, NFKB1, PLA2G2A, PPARA, PPARG, PTGS2, SAA2, TLR4, TNF, YWHAZ

Column: 40104_2022_761_MOESM1_ESM.docx-1-Abbreviation
Genes (8): CNR1, CNR2, DAGLA, FAAH, FASN, IL10, LIPE, MGLL
